Paper: PMC10325092
Source: Rummagene, which extracts columns of genes from supplementary tables. Genes are given as human symbols even where the study used another organism, and not in the table's order.

Column: ppat.1011088.s008.xlsx-Tab_B-Gene_Symbol
Caption: liquid-chromatography mass spectrometry (LC-MS/MS) (Fig 1A), which identified ~300 human proteins (Tab A in **S1 Table**)  Mtb pull-down mass spectrometry results.(XLSX)  Click here for additional data file
Genes (245): ACADVL ACTA1 ACTA2 ACTB ACTBL2 ACTC1 ACTG1 ACTG2 ACTN1 ACTN4 ALB ALDOA ANPEP APOBR APOC2 ARFGAP1 ARL8B ATP5F1A ATP5F1B ATP5PO B2M BANF1 BASP1 BLOC1S1 BSDC1 BSG CA2 CALR CAP1 CAPRIN1 CAPZA1 CAPZA2 CAPZB CCT6A CD81 CFL1 CFL2 CHI3L1 CKM CLTB CLTC CORO1A CTSD DDX17 DDX5 DESI1 EEF1A1 EEF1A2 ENO1 ENO3 ERH ERLIN2 ERP29 ERP44 FABP5 G3BP1 G3BP2 GAPDH GLIPR2 GNAI3 GNB1 GNB2 GNB4 GOLGA2 GORASP2 GPX1 GSN H1-2 H1-3 H1-4 H1-5 H2AC1 H2AC12 H2AC14 H2AC15 H2AC18 H2AC20 H2AC21 H2AC25 H2AC4 H2AC6 H2AC7 H2AJ H2AX H3-3B H3-4 H3C10 H3C14 H4C4 HADHA HEBP1 HINT3 HLA-B HNRNPA0 HNRNPA1 HNRNPA2B1 HNRNPC HNRNPF HNRNPH1 HNRNPH2 HNRNPK HNRNPM HSBP1 HSP90B1 HSPA2 HSPA5 HSPA8 HSPA9 HSPB1 HSPD1 HSPE1 HTATIP2 IFI30 ITGB2 LAMTOR5 LCP1 LGALS1 LGALS9 LMAN2 LMNA LMNB1 MARCKS MARCKSL1 MDH2 MYH9 MYL12A MYL12B MYL6 MYL6B MYL9 NONO NPM1 NUCB1 NUCB2 NUCLEOLIN NUFIP2 P4HB PABPC1 PABPC3 PABPC4 PCBP1 PCYT1A PDIA3 PFN1 PKM PPIA PPIB PPIF PPT1 PRDX1 PRKCSH RAB10 RAB11A RAB11B RAB14 RAB15 RAB1A RAB1B RAB2A RAB35 RAB5C RAB6A RAB7A RAB8A RAB8B RAC1 RAC2 RAC3 RAP1A RAP1B RBM14 RBMX RBMXL1 RHOA RPA1 RPA2 RPA3 RPL11 RPL12 RPL17 RPL21 RPL22 RPL23 RPL23A RPL27A RPL28 RPL3 RPL30 RPL8 RPLP2 RPS12 RPS14 RPS19 RPS23 RPS26 RPS27 RPS27L RPS29 RPS6 RPS7 RPS8 S100A11 S100A4 SFPQ SGTA SH3GLB1 SPP1 SQSTM1 SYAP1 TACC1 TAGLN2 TIMM44 TMED10 TMF1 TMOD3 TMSB4X TPD52 TPD52L2 TPI1 TPM3 TPP1 TRIM32 TRIP11 TUBA1A TUBA1B TUBA1C TUBA3D TUBA3E TUBA4A TUBA8 TUBB TUBB2A TUBB2B TUBB4A TUBB4B TXNDC12 UBL4A UBQLN1 UBQLN2 UXS1 VAT1 VCP VIM YBX1 ZYX
